Gene lists read by software from the paper's tables and supplementary files (Rummagene). Names were converted to human gene symbols, whatever the organism studied; row order is not kept.

Genes (67): AIPL1, ASXL1, ATF7, ATXN1, CCK, CDH1, CDK12, CIITA, COMMD1, CRABP2, CSF3R, DDX54, E2F4, EHHADH, FLCN, FOXO3, FRS2, HNF1A, HNF1B, HNF4A, HNRNPA2B1, ICMT, IFNG, IFNL1, IL1A, IL1B, IL27, INPP1, IRF1, IRF3, IRF7, ISL1, KMT2A, LIPE, LMNB1, LTBP1, MEF2C, MEN1, MESP2, MITF, MMP14, MSRA, MYC, MYOD1, NUPR1, PNPLA2, POU3F3, POU4F1, PSME3, PTF1A, RELA, RFX5, RGS19, SIN3A, SPRY1, TBX4, TIMP3, TLR3, TLR5, TLR8, TNF, TP53, TREM1, TRIM63, TSC22D3, USF1, VWF
Column: mbo001141729so4.pdf-0-IFNA2
Caption: enrichment for each cluster is presented in Table 1 and in Fig. S1 to **S3**  Top 5 regulators enriched in each cluster. Download  Figure S3, PDF file, 0.1 MB

Paper: PMC3950506
